Paper: PMC7884974
Source: Rummagene, which extracts columns of genes from supplementary tables. Genes are given as human symbols even where the study used another organism, and not in the table's order.

Column: BMRI2021-6697810.nxml--Name
Caption: top 30 TFs with the highest degree in these two networks were listed in **Table 4**  DEmiRNA-transcription factor (TF) interaction network involved in DPSC and BMSC osteodifferentiation. The top 30 TFs with the highest degree of difference in the DEmiRNA-TF network of DPSCS and BMSCS osteodifferentiation were, respectively, ranked in the descending order of degreeNameFOXA1BRD4ARMAXEP300ESR1HIF1AERGKDM5BCTCFMYCRUNX1SPI1ZNF143MAZELF1ARNTLSP1TCF3PHF8CEBPBTCF12TFAP2CE2F1TAF1CTCFLMED1JUNDNOTCH1KDM2BLARP7STAT1E2F6GATA3TRIM28The top 30 TFs with the highest degree in DEmiRNA-TF network of BMSC osteodifferentiationCREB1FLI1TP53RAD21TEAD4RESTNFE2MYCNHEY1EBF1
Genes (39): DDX21, CCDC80, PANK3, CDKN1A, ZNF264, BTG2, HNRNPU, NF2, PRDM2, ADAM10, REL, GIGYF1, CCND2, IREB2, TNPO1, RREB1, TMBIM6, ZNF678, UHMK1, EIF4G2, NUFIP2, CBX6, SFT2D2, MDM2, ETNK1, ALDOA, TET3, LRRC58, MAP1B, CCND1, NACC1, PURB, ELK4, THBS1, REV3L, TNRC6A, HNRNPUL1, IGF1R, UBN2

Column: BMRI2021-6697810.nxml--The_top_30_TFs_with_the_highest_degree_in_DEmiRNAs-TF_network_of_DPSC_osteodifferentiation
Genes (45): BMAL1, REST, AR, JUND, TCF3, MYCN, MED1, SP1, STAT1, FOXA1, CTCFL, ERG, E2F1, ELF1, FLI1, KDM2B, SPI1, EP300, NFE2, CREB1, LARP7, TAF1, NOTCH1, HEY1, GATA3, MAZ, TEAD4, BRD4, HIF1A, MYC, CEBPB, EBF1, CTCF, ZNF143, ESR1, KDM5B, TP53, E2F6, PHF8, TRIM28, TFAP2C, RAD21, MAX, TCF12, RUNX1
